Paper: PMC7785563
Gene lists read by software from the paper's tables and supplementary files (Rummagene). Names were converted to human gene symbols, whatever the organism studied; row order is not kept.

Column: 401_2020_Article_2243.nxml--Cohort
Caption: was not found in ClinVar or COSMIC and the tumor was not hypermutant (Table **2**)  Distribution of selected variants in IDH-mutant gliomasnMSH6MLH1MSH2TP53ATRXPDGFRAPIK3CARB1NF1PTENPTPN11
Genes (11): PDGFRA, PIK3CA, ATRX, MSH2, TP53, MSH6, MLH1, NF1, RB1, PTPN11, PTEN
